Gene lists read by software from the paper's tables and supplementary files (Rummagene). Names were converted to human gene symbols, whatever the organism studied; row order is not kept.

Genes (47): ABCA6 AOX1 CADM3 CALHM2 CHST2 CLEC3B COL1A1 COL5A2 COL6A1 COL6A2 COL8A1 COPZ2 DCN EBF1 EDNRA FADS2 FAM20A FBLN1 FBLN5 GGT5 GNG11 GPM6B GREM1 HHIP IGFBP4 ITGBL1 KCNMA1 LOXL1 LTBP1 MAP1B NR2F1 NTSR1 PAMR1 PCOLCE PDGFRL PLEKHG4 PPP1R3C PTX3 RGL1 SDC2 SERPINE1 SNED1 SPOCK1 STXBP6 SULT1B1 TFPI WNT5A
Column: oncotarget-09-20018-s003.docx-0-Unnamed_0
Caption: Using previously defined E- and M-specific HMLER-derived gene expression signatures (Supplementary Figure 4A, **Supplementary Table 2**)

Genes (44): ABCA12 ANXA8 ANXA8L1 BDKRB2 BIK CDH3 CDS1 CELSR2 ERMP1 F11R FAT2 FGFBP1 FZD3 GJB3 GNAL IL4R JUP KCNK1 KIAA0040 KRT14 KRT18 KRT5 LRRC1 MYO1D NEFM NUP62CL PERP PRKCH PRSS8 RHBDF2 RHOD RPS6KA1 SERPINB1 SH2D3A SLC6A8 SMPDL3B SNCA SNX10 STAP2 THBD TP63 WWC1 ZBED2 ZNF165
Column: oncotarget-09-20018-s003.docx-0-Unnamed_2
Caption: Using previously defined E- and M-specific HMLER-derived gene expression signatures (Supplementary Figure 4A, **Supplementary Table 2**)

Genes (49): BIN1 CCDC92 CCN2 CDH11 CDH2 CDKN2C CHN1 COL1A2 COL3A1 COL5A2 CREB3L1 DCN DLC1 DNAJB4 DPT ENPP2 FAP FBLN5 FBN1 FERMT2 FILIP1L GREM1 HAS2 IGFBP3 IGFBP4 MMP2 MYL9 NECTIN3 OLFML3 PDGFC PMP22 POSTN PPM1D PRR16 PRRX1 PTGER2 RGL1 RGS4 ROR1 SPOCK1 SRGN TAGLN TBX3 TNFAIP6 TRAM2 UGDH WNT5A XYLT1 ZEB1
Column: oncotarget-09-20018-s003.docx-0-Unnamed_3
Caption: Using previously defined E- and M-specific HMLER-derived gene expression signatures (Supplementary Figure 4A, **Supplementary Table 2**)

Genes (50): ADGRG1 AGR2 ARHGAP8 C1orf116 CDC50B CDH1 CDS1 CEACAM6 CLDN4 CLDN7 CTSH DSP EHF ELF3 EPCAM ERBB3 ESRP1 F11R FXYD3 GALNT3 GPX2 GRHL2 INAVA ITGB4 JUP KRT19 KRT7 KRT8 LAD1 LCN2 LSR MAP7 PPL PRSS8 RAB25 RBM47 S100A14 S100P SCNN1A SH3YL1 SLPI SORL1 SPINT1 SPINT2 ST14 TACSTD2 TMPRSS4 TOX3 TSPAN1 VAMP8
Column: oncotarget-09-20018-s003.docx-0-Unnamed_5
Caption: Using previously defined E- and M-specific HMLER-derived gene expression signatures (Supplementary Figure 4A, **Supplementary Table 2**)

Genes (48): AKAP12 ANK2 AP1S2 AXL BAG2 CALD1 CAVIN1 CEP170 CHN1 COL5A2 DENND5A EMP3 ETV1 FAM216A FERMT2 FHL1 FSTL1 GFPT2 GJA1 GLYR1 LGALS1 LHFPL6 LOXL2 MAP1B MSN MXRA7 MYL9 P3H1 PMP22 POGLUT2 POPDC3 RECK SACS SERPINE1 SH2B3 SOAT1 SOBP SPARC SRPX TGFB1I1 TMEFF1 TMEM158 TPM2 TRPC1 TUBA1A TUBB6 VIM ZEB1
Column: oncotarget-09-20018-s003.docx-0-Unnamed_6
Caption: Using previously defined E- and M-specific HMLER-derived gene expression signatures (Supplementary Figure 4A, **Supplementary Table 2**)

Genes (50): AGR2 AP1M2 CDC50B CDH1 CDS1 CEACAM5 CEACAM6 CEACAM7 CKMT1A CLDN3 CLDN4 CLDN7 EHF ELF3 EPCAM ERBB3 ESRP1 ESRP2 FXYD3 GALNT3 GPRC5A INAVA KRT18 KRT19 KRT8 MAP7 MUC1 NQO1 OVOL2 PLPP2 PLS1 PRR15L PRSS8 PTK6 RAB25 RBM47 S100A14 S100P SCNN1A SLC44A4 SPINT1 SPINT2 ST14 TACSTD2 TFF1 TJP3 TMPRSS4 TOX3 TSPAN1 TTC39A
Column: oncotarget-09-20018-s003.docx-0-Unnamed_8
Caption: Using previously defined E- and M-specific HMLER-derived gene expression signatures (Supplementary Figure 4A, **Supplementary Table 2**)

Genes (50): ANK2 AP1S2 C1R C1S CALD1 CD163 CHRDL1 CSRP2 CXCL12 CYP1B1 DCN DDR2 DPT EFEMP1 EMP3 F13A1 FBN1 FERMT2 FHL1 FN1 FXYD6 FYN GAS1 GLYR1 IGF1 JAM2 LOX LY96 MAP1B MRC1 MS4A4A MYLK NAP1L3 PLEKHO1 PTGIS PTPRC QKI RARRES2 RECK RGS2 SERPINF1 SERPING1 SRPX TCF4 TUBA1A VCAM1 VIM WIPF1 ZEB1 ZFPM2
Column: oncotarget-09-20018-s003.docx-0-Unnamed_9
Caption: Using previously defined E- and M-specific HMLER-derived gene expression signatures (Supplementary Figure 4A, **Supplementary Table 2**)

Genes (50): ACP3 AGR3 ALDH3B2 ANK3 ANKRD22 ANXA9 AP1M2 AQP3 ARHGAP8 ARHGDIB ATP2C2 B3GNT3 BICDL2 BLNK BSPRY C11orf52 C1orf116 C1orf210 CD24 CDH1 CDH3 CDS1 CEACAM5 CEACAM6 CGN CKMT1B CLDN4 CLDN7 CNKSR1 CNTNAP2 CTAGE4 DAPP1 DENND2D DMKN DSC2 DSP EHF ELF3 ELF5 EPN3 EPPK1 ERBB3 ERP27 FA2H FAAH2 FAM110C INAVA MISP PRR15L TTC39A
Column: oncotarget-09-20018-s003.docx-0-Unnamed_12; oncotarget-09-20018-s003.docx-0-Unnamed_13
Caption: Using previously defined E- and M-specific HMLER-derived gene expression signatures (Supplementary Figure 4A, **Supplementary Table 2**)

Genes (50): ADAM23 ADAMTS1 AFF3 AK5 AKAP12 ALPK2 ANGPTL2 ANKRD1 ANTXR1 ANXA6 AOX1 AP1S2 ARMCX1 ATP8B2 ATP8B3 AXL BDNF BICC1 BMERB1 BNC2 C1S CAP2 CCL2 CCN2 CDH11 CDH2 CDH4 CHN1 CLDN11 CLIP3 CMTM3 COL12A1 COL1A2 COL3A1 COL4A1 COL5A1 COL5A2 COL6A1 CPA4 CYBRD1 DAB2 DIO2 DKK3 DLC1 DOCK10 FAM171A1 GLIPR2 GSDME POPDC1 ZCCHC24
Column: oncotarget-09-20018-s003.docx-0-Unnamed_14; oncotarget-09-20018-s003.docx-0-Unnamed_15
Caption: Using previously defined E- and M-specific HMLER-derived gene expression signatures (Supplementary Figure 4A, **Supplementary Table 2**)

Genes (49): AJAP1 ALDH1A3 ANXA3 ANXA8 CCND2 CD24 CDC50B CDH1 CKMT1B CNTNAP2 COL17A1 DMKN DSP EPCAM EPN3 F11R FBXO2 FGFBP1 FST FXYD3 IL1B KLK10 KLK5 KLK7 KLK8 KRT14 KRT17 KRT5 KRT6A KRT6B KRT6C LAD1 LAMA3 PHACTR3 PI3 PRKCZ RAB25 S100A14 S100A8 S100P SAA1 SFRP1 SLPI SPINT2 SPRR1B TP63 TPD52L1 WWC1 ZBED2
Column: oncotarget-09-20018-s003.docx-0-Grosse-Wilde_et_al_2015
Caption: Using previously defined E- and M-specific HMLER-derived gene expression signatures (Supplementary Figure 4A, **Supplementary Table 2**)

Genes (12): CCND2 COL1A2 COL3A1 COL5A2 HHIP KRT6B LAD1 MYL9 PLPP3 SLPI SPRR1A SRGN
Column: oncotarget-09-20018-s002.docx-0-Reference
Caption: cancer patients [41] was determined by the mean expression of the respective gene signatures (**Supplementary Tables 1**)

Genes (13): ANXA3 CCN2 FST HHIP KLK7 MMP2 MPZL2 NR2F1 P3H2 PLS1 PMP22 PRR16 SULT1B1
Column: oncotarget-09-20018-s002.docx-0-Grosse-Wilde_et_al_2015
Caption: cancer patients [41] was determined by the mean expression of the respective gene signatures (**Supplementary Tables 1**)

Genes (14): ARHGAP8 CXADR EPCAM FGFR3 GREM1 IL1B KLK5 KRT5 OLFML3 PRR16 SPRR1A SULT1B1 TFPI TNFAIP6
Column: oncotarget-09-20018-s002.docx-0-Grosse-Wilde_et_al_2015_1
Caption: cancer patients [41] was determined by the mean expression of the respective gene signatures (**Supplementary Tables 1**)

Genes (12): CCND2 DCN ENPP2 ESRP1 GREM1 KLK10 KRT17 NID1 RGS4 ROR1 SLPI TFPI
Column: oncotarget-09-20018-s002.docx-0-Unnamed_3
Caption: cancer patients [41] was determined by the mean expression of the respective gene signatures (**Supplementary Tables 1**)

Genes (13): CDC50B COL17A1 ESRP1 FBLN1 GREM1 HAS2 KLK10 NEBL NECTIN3 PI3 RAB25 SNED1 TNFAIP6
Column: oncotarget-09-20018-s002.docx-0-Unnamed_4
Caption: cancer patients [41] was determined by the mean expression of the respective gene signatures (**Supplementary Tables 1**)

Genes (13): ESRP1 FAM20A FGFBP1 HOOK1 IGFBP2 IGFBP3 MYL9 PCOLCE PRRX1 SERPINB2 SNED1 SPRR1B TWIST1
Column: oncotarget-09-20018-s002.docx-0-Taube_et_al_2010
Caption: cancer patients [41] was determined by the mean expression of the respective gene signatures (**Supplementary Tables 1**)

Genes (10): CDH3 FAM20A GPM6B KLK8 NID1 POSTN RAB25 S100A8 SERPINB2 TBX3
Column: oncotarget-09-20018-s002.docx-0-Taube_et_al_2010_1
Caption: cancer patients [41] was determined by the mean expression of the respective gene signatures (**Supplementary Tables 1**)

Genes (10): CA9 DLC1 FGFR3 FST GPM6B LAMA3 PTX3 RGL1 S100A7 SPOCK1
Column: oncotarget-09-20018-s002.docx-0-Unnamed_7
Caption: cancer patients [41] was determined by the mean expression of the respective gene signatures (**Supplementary Tables 1**)

Genes (15): CA9 COL1A2 FBLN5 FBN1 FXYD3 GSC IGFBP4 IL18 KRT6A PCOLCE PTX3 RAB25 RGS4 RNF128 TRIM29
Column: oncotarget-09-20018-s002.docx-0-Taube_et_al_2010_2
Caption: cancer patients [41] was determined by the mean expression of the respective gene signatures (**Supplementary Tables 1**)

Genes (12): COL1A2 FBLN5 FGFR3 GREM1 NR2F1 PCOLCE PTX3 SPINT2 SPOCK1 SPRR1B STXBP6 UCHL1
Column: oncotarget-09-20018-s002.docx-0-Taube_et_al_2010_3
Caption: cancer patients [41] was determined by the mean expression of the respective gene signatures (**Supplementary Tables 1**)

Genes (13): DCN EPCAM ESRP2 FBLN5 KLK7 MME NEBL NMU OLFML3 ROR1 STXBP6 TP63 ZBED2
Column: oncotarget-09-20018-s002.docx-0-Unnamed_10
Caption: cancer patients [41] was determined by the mean expression of the respective gene signatures (**Supplementary Tables 1**)

Genes (15): CA9 CDH2 COL5A2 DCN HBEGF IL1B KRT6B LTBP1 PRRX1 SAA1 SNAI1 SPRR1B SRGN UCHL1 WNT5A
Column: oncotarget-09-20018-s002.docx-0-Taube_et_al_2010_4
Caption: cancer patients [41] was determined by the mean expression of the respective gene signatures (**Supplementary Tables 1**)

Genes (12): ANXA3 CDH2 COL1A2 COL6A1 DCN EPCAM KLK10 KRT5 LTBP1 NID1 SPRR1A SRGN
Column: oncotarget-09-20018-s002.docx-0-Taube_et_al_2010_5
Caption: cancer patients [41] was determined by the mean expression of the respective gene signatures (**Supplementary Tables 1**)

Genes (12): BIN1 CAMK2B COL6A1 COL6A2 DNAJB4 FBLN5 FGFR3 KRT15 LGALS7 ROR1 SPRR1B TRAM2
Column: oncotarget-09-20018-s002.docx-0-Unnamed_13
Caption: cancer patients [41] was determined by the mean expression of the respective gene signatures (**Supplementary Tables 1**)

Genes (13): CKMT1B COL3A1 COL5A2 COL6A2 ESRP1 FBN1 GJB3 ITGBL1 KRT14 KRT17 NR2F1 S100A14 SEMA5A
Column: oncotarget-09-20018-s002.docx-0-Taube_et_al_2010_6
Caption: cancer patients [41] was determined by the mean expression of the respective gene signatures (**Supplementary Tables 1**)

Genes (12): COL5A2 ENPP2 FBN1 GNG11 ITGBL1 KLK10 POSTN S100A14 SAA1 SERPINB1 SERPINB2 UCHL1
Column: oncotarget-09-20018-s002.docx-0-Taube_et_al_2010_7
Caption: cancer patients [41] was determined by the mean expression of the respective gene signatures (**Supplementary Tables 1**)

Genes (15): ALDH1A3 ANXA8L1 CXADR DCN ESRP2 FST GGT5 GNG11 GREM1 KLK5 NR2F1 PMP22 RGL1 WNT5A XYLT1
Column: oncotarget-09-20018-s002.docx-0-Unnamed_16
Caption: cancer patients [41] was determined by the mean expression of the respective gene signatures (**Supplementary Tables 1**)

Genes (11): CA2 CDC50B CKMT1A COL5A2 ECM1 GGT5 IL18 LTBP1 OLFML3 PCOLCE SFRP1
Column: oncotarget-09-20018-s002.docx-0-Taube_et_al_2010_8
Caption: cancer patients [41] was determined by the mean expression of the respective gene signatures (**Supplementary Tables 1**)

Genes (14): ARTN CKMT1B COL1A1 EPCAM FBLN5 FGFR3 GREM1 KLK10 POSTN SAA1 SERPINB2 SPRR1A SRGN WNT5A
Column: oncotarget-09-20018-s002.docx-0-Taube_et_al_2010_9
Caption: cancer patients [41] was determined by the mean expression of the respective gene signatures (**Supplementary Tables 1**)

Genes (14): ANXA8 CDC50B CDH1 COL1A1 COL1A2 COL3A1 CXADR DCN KLK7 NECTIN3 NR2F1 ROR1 SLPI SPOCK1
Column: oncotarget-09-20018-s002.docx-0-Parents
Caption: cancer patients [41] was determined by the mean expression of the respective gene signatures (**Supplementary Tables 1**)

Genes (13): ALDH1A3 IL18 KLK5 KRT15 NR2F1 PAMR1 PRRX1 RGS4 S100A7 SAA1 SPOCK1 SRGN WNT5A
Column: oncotarget-09-20018-s002.docx-0-HMLER
Caption: cancer patients [41] was determined by the mean expression of the respective gene signatures (**Supplementary Tables 1**)

Genes (14): ALDH1A3 CDC50B CDH11 CKMT1A COL5A2 FBLN5 FBN1 FGFBP1 KRT6C PAMR1 RGS4 S100A7 SERPINB2 SPRR1A
Column: oncotarget-09-20018-s002.docx-0-HMLER_1
Caption: cancer patients [41] was determined by the mean expression of the respective gene signatures (**Supplementary Tables 1**)

Paper: PMC5929443
